Paper: PMC4857136
Gene lists read by software from the paper's tables and supplementary files (Rummagene). Names were converted to human gene symbols, whatever the organism studied; row order is not kept.

Column: v1.xml-Table_1-Cytokine_factor
Genes (18): CCL5, IL15, IL10, IL4, VEGFA, CCL3, EGF, IL6, ANG, CCL4, IL7, CXCL10, CXCL9, IL17A, CCL2, CXCL5, HGF, IL13

Column: v1.xml-Table_2-TLR
Genes (9): TLR7, TLR1, TLR2, TLR3, TLR4, TLR8, TLR9, TLR6, TLR5
